Paper: PMC9663514
Source: Rummagene, which extracts columns of genes from supplementary tables. Genes are given as human symbols even where the study used another organism, and not in the table's order.

Column: 41467_2022_34539_MOESM15_ESM.xlsx-Figure_5D-Unnamed_2; 41467_2022_34539_MOESM9_ESM.xlsx-MS-AP_data-RTK
Caption: interactomes that were specific for the JM-a-like versus JM-b-like RTKs were identified (Supplementary Data **6**)  Supplementary Dataset 6
Genes (17): AXL, EGFR, ERBB2, ERBB3, FGFR1, FGFR2, FGFR3, FGFR4, FLT3, IGF1R, INSR, INSRR, MST1R, NTRK1, PDGFRA, PDGFRB, TYRO3

Column: 41467_2022_34539_MOESM15_ESM.xlsx-Figure_5D-Unnamed_7; 41467_2022_34539_MOESM9_ESM.xlsx-BioID_data-RTK
Caption: interactomes that were specific for the JM-a-like versus JM-b-like RTKs were identified (Supplementary Data **6**)  Supplementary Dataset 6
Genes (24): AXL, EGFR, EPHA10, EPHA2, EPHA4, EPHA6, EPHA7, EPHA8, EPHB4, ERBB2, ERBB3, FGFR1, FGFR2, FGFR3, FGFR4, FLT3, IGF1R, INSR, INSRR, MST1R, NTRK1, PDGFRA, PDGFRB, TYRO3

Column: 41467_2022_34539_MOESM15_ESM.xlsx-Figure_5D-Unnamed_13
Genes (12): ALK, ERBB2, FGFR3, IGF1R, INSRR, KDR, MET, MST1R, NTRK2, ROR1, STYK1, TEK

Column: 41467_2022_34539_MOESM15_ESM.xlsx-Figure_5D-Unnamed_18
Genes (24): ALK, CSF1R, DDR2, EGFR, EPHA1, EPHA2, EPHA4, EPHB4, ERBB3, FGFR2, FGFR3, FGFR4, FLT4, LMTK3, LTK, MERTK, MET, MST1R, MUSK, NTRK1, NTRK3, PDGFRB, ROS1, STYK1

Column: 41467_2022_34539_MOESM15_ESM.xlsx-Supplementary_Figure_2-Unnamed_1
Genes (145): ABCF3, ACAD9, ACTG1, ACTR3, ADAR, AP2B1, AP3B1, ASF1B, ATP6V1G1, BCKDK, BCLAF1, BUD13, C11orf98, C6orf132, CCDC47, CCT4, CDK9, CHMP1A, COL3A1, COMMD2, COMMD9, COPZ1, CORO1C, CYBA, DAP3, DARS2, DDX46, DHRS7B, DHX34, DHX9, DIAPH2, DPM1, EIF2B5, EIF3I, ENO1, EPS15L1, ERBB4, ERH, FAM120A, FAM76B, FMR1, GATAD2A, GID8, GMDS, GOSR2, GSTO1, H1-5, IFT27, ILF2, KCTD14, KRT13, KRT16, KRT19, LRRC8E, MAGED2, MCM6, MNAT1, MOV10, MRPL23, MRPL40, MRPL49, MRPL50, MTMR1, NAPA, NAXE, NCBP1, NDUFS3, NDUFS6, NFIA, NHP2, NIPSNAP1, NKRF, NMNAT1, NRDC, NXT1, NXT2, PBX1, PC, PCGF5, PFDN2, PGLS, PLCG1, PLCG2, PLEKHA7, PLOD1, PNO1, POLR2B, POLR2C, POP1, POP4, POP7, PPIC, PRDX3, PRXL2A, PSMB8, PSMC6, PTPRF, RAB14, RBM33, RBM6, RC3H1, RPL14, RPL29, RPLP1, RPP25L, RPRD1B, SAFB2, SAP30BP, SDCBP, SLC1A5, SLC35F6, SLC7A5, SMARCA1, SMARCC1, SMC3, SNUPN, SNX24, SP1, SPR, SRRM1, SRSF11, SUN2, SYMPK, TBC1D9B, TFAP2C, TFCP2L1, TMEM214, TNIP1, TOE1, TOMM22, TRMT2A, TTC17, TUBB3, TXNDC12, TYK2, UNC45A, VPS26B, WDR48, WDR82, WRNIP1, WTAP, YAF2, ZC3H4, ZNF219, ZNRF1

Column: 41467_2022_34539_MOESM12_ESM.xlsx-MCF7-Unnamed_1
Caption: proteomics data have been deposited to the ProteomeXchange Consortium via the PRIDE88 and Panorama Public8**9**  Supplementary Dataset 9
Genes (160): ABCB6, ADGRG1, ADGRG6, AFDN, AIDA, ANO6, AQP3, ATF6B, ATP1A1, ATP2A3, ATP5F1A, ATP5ME, ATP6V1E1, BANF1, CAMSAP1, CASQ2, CD44, CEACAM6, CELSR2, CHIT1, CNBP, COX6C, CTNNA1, CTSZ, CYBA, DCD, DERL1, DNAJB2, DSP, ELAPOR1, EMD, ENTPD4, EPHA4, ERH, ERICH3, FCGBP, FNBP1, FTCD, GAPDH, GAREM1, GFRA1, GGCX, GLG1, GNG10, GNG12, GOLM1, GRB2, GRN, GTF2I, H4C1, HADHB, HIGD1A, HKDC1, HNRNPC, HSPA8, HSPB1, IGF1R, IGF2R, IGSF1, IGSF3, ING4, INSR, ITGA2, ITGA3, ITGAV, ITGB1, ITGB5, KRT18, LAMA5, LAMP1, LGALS1, LGALS3BP, LMNA, LNPEP, LRRC8D, LYPD3, MAP3K3, MGP, MMP3, MTHFD1, MUC5AC, MX2, MYADM, MYO18A, NCSTN, NEO1, NKTR, NPY1R, PARP1, PDZRN3, PHB1, PHGDH, PHYKPL, PLEC, PLVAP, PNKP, PRAM1, PRSS2, PRSS8, PSAP, PSMB4, PSMD4, PTGFRN, PTK7, PTPRB, PTPRF, PTPRK, QSOX1, RAI14, ROCK2, RPL11, RPL12, RPL18, RPL30, RPL7A, RPLP1, RPS11, RPS18, RPS19, RPS2, RPS20, RPS25, RPS28, S100A11, SCARA5, SEC61B, SEMA4C, SET, SHROOM3, SIGIRR, SLC12A2, SLC19A2, SLC1A5, SLC25A11, SLC3A2, SLC7A5, SPIN1, SPINT2, SSBP1, STIL, STOM, SUSD2, SYT13, TACSTD2, TANC2, TFRC, TGFBI, THBS1, TIMP1, TMED10, TMOD4, TMPRSS13, TMX1, TOPORS, TPBG, TRPM4, TUBB4B, VAT1, YBX1, YIPF3

Column: 41467_2022_34539_MOESM12_ESM.xlsx-COS7-Unnamed_1
Caption: proteomics data have been deposited to the ProteomeXchange Consortium via the PRIDE88 and Panorama Public8**9**  Supplementary Dataset 9
Genes (44): ADAM17, AIDA, AIMP2, AP4E1, ASCC3, ASH1L, ATP1A1, ATP2A3, B4GALT7, BEST3, CDKN2AIP, CHST7, COL7A1, CORO1B, DHRS2, ERH, FPR3, GRB2, IGF1R, ITGA3, ITGB1, ITGB5, KMT2D, KRT2, LAMP1, LNPEP, NCSTN, NEO1, NKTR, NPTN, PTK7, RMND5A, RPS19, RPS20, RPS3A, SIN3A, SLC12A7, SLK, TFAP2D, TIMP3, TUBB, TUBB4B, UTRN, YBX1
